Source: Rummagene, which extracts columns of genes from supplementary tables. Genes are given as human symbols even where the study used another organism, and not in the table's order.

Genes (59): LMO7, TPM4, DTX3L, RAPGEF5, MANBA, R3HDM1, ETF1, CSF3R, EPSTI1, COL1A1, SRPK1, INTS2, HKDC1, AXIN1, CES2, PHIP, EVPL, PARP9, OAS3, SKA3, ADGRG7, ATP6V1A, HEPH, GCLM, LGR4, ARAP2, SERINC5, RPS6KA3, CPS1, ELF2, CEMIP, SIPA1L2, ATM, PKM, CANX, PKN2, GCNT3, CDH17, FERMT1, GDI2, NID1, DMBT1, AFF2, KLHL8, IFI6, HDGF, CASP2, CEACAM5, MEP1A, SMC3, IPO7, SLC44A1, MISP, BAZ1B, MED13, LDLR, LDHA, RNF213, MX1
Column: 12943_2021_1457_MOESM3_ESM.xlsx-3_out_of_5-gene
Caption: found 68 circRNAs that were highly expressed in at least three samples (Supplementary Table **2**)  Additional file 3: Supplementary Table 2. Upregulated circRNAs in at least three out of five samples

Paper: PMC8642992
